Paper: PMC12404764 (part 1 of 2)
Gene lists read by software from the paper's tables and supplementary files (Rummagene). Names were converted to human gene symbols, whatever the organism studied; row order is not kept.

Column: jci-135-190736-s185.xlsx-normalized_counts-Unnamed_0
Genes (403): ABCC5, ABCG2, ABI3BP, ACKR2, ACLY, ACO1, ACOD1, ACOT7, ACSM5, ACTN1, ADAD2, ADAM12, ADAM19, ADAMTS4, ADGRG3, ADRA1B, AFAP1L1, AIRE, AJAP1, AK2, AKAP5, AKR1B10, AKR1B15, ALAS2, ALDH1A3, ALOX5AP, AMDHD1, ANKRD22, ANKRD6, APOL3, ARCN1, ARMC2, ARPIN, ARSK, ATP12A, AUNIP, B3GALT2, B3GNT8, BCL2L14, BEND3, BIRC7, BMP8A, BTC, BTNL8, BYSL, C3orf18, C5orf46, CADM1, CAMLG, CAMP, CASP7, CASS4, CBLN2, CBS, CCDC38, CCDC78, CCL1, CCL17, CCL19, CCL22, CCL7, CCR2, CCT2, CD160, CD1B, CD40LG, CD44, CD5L, CD8A, CD8B, CD9, CDC25A, CDCA7L, CELF4, CEMIP, CEND1, CHGB, CHI3L1, CHI3L2, CHN1, CHP2, CHPT1, CHST2, CHST6, CIROZ, CLEC5A, CLINT1, CNTROB, COXFA4L3, CP, CPNE7, CRTAP, CRYL1, CSF2, CSF2RB, CSGALNACT1, CTNND2, CYP24A1, CYP27B1, CYP2W1, CYSLTR2, DBX2, DDX21, DECR2, DESI1, DEXI, DHRS3, DPYSL4, DRC2, DSG4, DTHD1, DTNB, EFCAB11, ELAVL4, ELK3, ENKUR, ENTPD7, EOMES, EPGN, EPHA8, EPYC, ERMAP, FAM124A, FARP1, FDCSP, FEN1, FLT1, FMO4, FN1, FOXF1, FPR2, FZD5, G0S2, GALNT11, GART, GBE1, GBP1, GBP2, GFPT2, GLIS3, GLT1D1, GNA14, GNAS, GNG7, GPR27, GPR4, GPR68, GPRIN1, GRAMD4, GRIK3, GRIPAP1, GRXCR2, GTPBP4, GZMH, HBA1, HBB, HBD, HBEGF, HBG1, HBP1, HEPHL1, HES5, HFE, HHATL, HP, HS3ST2, HS3ST3B1, HS6ST2, HSD11B1, HTD2, HTRA3, IDO1, IDO2, IL12B, IL12RB2, IL13, IL18R1, IL1B, IL20, IL22RA2, IL23R, IL24, IL26, IL31RA, IL37, IL6, ITPRIPL1, IWS1, KBTBD11, KCNG2, KCNJ5, KCP, KIF5C, KLF6, KLRC3, KLRC4-KLRK1, KLRG1, KRT16, KRT17, KRT25, KRT32, KRT34, KRT6A, KRT6B, KRT6C, KRT75, KRT79, KRT84, KRT85, KRTAP16-1, LAMP3, LBP, LCE3A, LCN2, LEP, LGI2, LIPG, LPAR5, LRP12, LRRC39, LRRC61, LTF, LYPD2, LYRM9, MARCKSL1, MC5R, MCHR1, MMP1, MMP12, MMP3, MPV17L, MRPS23, MS4A3, MSANTD3, MSC, MT1A, MT1F, MT1G, MT1H, MT1M, MTFR1L, MTHFD1L, MTTP, MUSTN1, MYCN, MYO5A, MYO7B, MYOF, MYZAP, NARS2, NDFIP1, NDP, NECTIN2, NETO2, NFE2L3, NFKB1, NFKBIA, NKG7, NOLC1, NOP16, NOP56, NPFFR1, NPM2, NSUN2, NUP98, ORM1, OSM, OSMR, PALD1, PANX1, PCP4L1, PDGFC, PDPN, PDSS1, PEX11G, PHB2, PHLDA2, PHYH, PI15, PI3, PINK1, PKD1L2, PLA2G2A, PNO1, PNP, POP1, PPA1, PPP1R37, PPP1R3G, PROK2, PROKR2, PRPF4, PRR9, PRRT2, PSCA, PSPC1, PSTPIP2, PTX3, RAB4A, RASGEF1A, RBP4, RCBTB2, REPS2, RETREG2, RFLNB, RILPL1, RNASE2, RNF19B, RNF212, RTN3, RTN4R, S100A12, S100A7, S100A7A, S100A8, SAA2, SACK1A, SALL4, SCIN, SCN10A, SEC24D, SELE, SEMA4A, SEMA6B, SERPINB3, SERPINB4, SERPINB9, SERPINE1, SHD, SLAIN1, SLAMF1, SLC16A1, SLC18B1, SLC22A4, SLC25A28, SLC27A2, SLC29A1, SLC35F3, SLC39A14, SLC39A8, SLC4A1, SLC51A, SLC5A5, SMIM19, SNX18, SOAT2, SOCS6, SPATA7, SPIRE1, SPON2, SPRR2A, SPRR2B, SPRR2D, SPRR2F, SPRR2G, SPRR4, SPRY2, SQLE, SRSF12, STX7, SULF2, TDO2, TFPI2, TGM6, THAP8, TIGIT, TMEM107, TMEM255A, TMPRSS4, TNFAIP3, TNFAIP6, TNFRSF10A, TNFRSF11A, TNFRSF12A, TNFRSF8, TNFRSF9, TNFSF14, TNFSF9, TNIP1, TOMM34, TP53BP2, TRAPPC6A, TRIM10, TRIM15, TRMT6, TRPA1, TSPAN10, TTC9C, TTPA, TTR, TUBA1C, TUBB6, USP51, VAT1, VCAM1, VDR, VEGFB, WDR3, WIPI2, XCL1, XCL2, XDH, ZC3H12A

Column: jci-135-190736-s186.xlsx-Sheet1-Gene_Cards_antimicrobial_list_1693
Genes (1625): AAAS, AARS1, AASS, ABCA3, ABCB1, ABCB11, ABCC1, ABCC2, ABCC8, ABCG2, ABCG4, ABL1, ABRA, ABT1, ACACA, ACE, ACER1, ACKR2, ACKR5, ACO1, ACOD1, ACP1, ACP3, ACTA2, ACTB, ACTN2, ACTN4, ACVR1, ACVR2A, ACVR2B, ADAM17, ADAMTSL1, ADCYAP1, ADGRG3, ADH4, ADIPOQ, ADM, ADORA2B, ADPRH, ADRM1, AFP, AGK, AGPS, AGR2, AGR3, AHR, AHSP, AICDA, AIFM1, AIM2, AKIRIN1, AKR1A1, AKT1, ALB, ALDH2, ALG10B, ALOX5, ALOX5AP, AMBRA1, AMY2A, ANG, ANXA1, ANXA2, ANXA5, AOC3, AOX1, APAF1, APCS, APEX1, API5, APLN, APOA1, APOA2, APOBEC3G, APOD, APOE, APOL1, APP, APRT, AQP3, AQP4, AQP6, AQP7, AR, ARAF, AREG, ARG1, ARG2, ART1, ASAH2, ASS1, ASXL3, ATF6, ATG12, ATG14, ATG16L1, ATG5, ATM, ATN1, ATOX1, ATP2A2, ATP4A, ATP6V0E2, ATP7A, AUH, AZGP1, AZU1, B2M, B3GNT7, BACE1, BAG2, BAK1, BAMBI, BAX, BCHE, BCL2, BCL2L1, BCL3, BDKRB1, BECN1, BHLHE40, BID, BIRC2, BIRC3, BLVRB, BLZF1, BMI1, BMP2, BMP4, BMP6, BMP7, BMPR1A, BMPR1B, BMPR2, BPI, BPIFA1, BPIFA2, BPIFA3, BPIFB1, BPIFB2, BPIFB3, BPIFB4, BPIFB6, BRAP, BRD8, BSG, BTN2A1, C11orf65, C1QA, C1QB, C1QBP, C1QC, C1R, C1S, C3, C4A, C4B, C4BPA, C5, C5AR1, C5AR2, C5orf46, C9, CA2, CA6, CACYBP, CALCA, CALCRL, CALM1, CALM2, CALM3, CALR, CAMK2A, CAMK2G, CAMP, CANX, CAPN1, CAPN7, CARD16, CARD8, CARD9, CASP1, CASP12, CASP3, CASP4, CASP5, CASP7, CASP8, CASP9, CAT, CBS, CBX5, CCKAR, CCKBR, CCL1, CCL11, CCL13, CCL14, CCL15, CCL17, CCL18, CCL19, CCL2, CCL20, CCL21, CCL22, CCL23, CCL24, CCL25, CCL26, CCL27, CCL28, CCL3, CCL4, CCL5, CCL8, CCN2, CCND1, CCR1, CCR2, CCR3, CCR5, CCR6, CCR7, CCR9, CD14, CD151, CD160, CD163, CD180, CD1A, CD1B, CD1C, CD1D, CD1E, CD209, CD274, CD300C, CD34, CD36, CD4, CD40, CD40LG, CD47, CD52, CD59, CD5L, CD68, CD74, CD79A, CD82, CD86, CD9, CD96, CD99L2, CDC42, CDH1, CDK2AP1, CDK4, CDKN1A, CDKN1B, CDKN2A, CDKN3, CDSN, CEACAM1, CEACAM3, CEACAM6, CEACAM7, CEBPA, CEBPB, CEBPE, CEL, CEMIP, CETP, CFH, CFHR1, CFLAR, CFP, CFTR, CGAS, CHAD, CHAF1B, CHGA, CHGB, CHIA, CHIT1, CHMP5, CHP1, CHP2, CHRM1, CHUK, CIITA, CILP, CISH, CLEC12A, CLEC4D, CLEC7A, CLIP1, CLPP, CLU, CMA1, CNOT7, CNR1, COL1A1, COLEC11, CORO1A, CORT, CP, CRABP1, CRABP2, CRAT, CREB1, CREB3L3, CREBBP, CREM, CRH, CRISP3, CRP, CSF1, CSF2, CSF3, CSN1S1, CSN2, CSN3, CSNK1A1L, CST1, CST11, CST2, CST3, CST4, CST6, CST9, CST9L, CSTA, CTLA4, CTNNB1, CTRL, CTSB, CTSC, CTSD, CTSG, CTSL, CTSS, CUBN, CUEDC1, CUL3, CX3CL1, CX3CR1, CXCL1, CXCL10, CXCL11, CXCL12, CXCL13, CXCL14, CXCL17, CXCL2, CXCL3, CXCL5, CXCL6, CXCL8, CXCL9, CXCR1, CXCR2, CXCR3, CXCR4, CYB5A, CYB5R3, CYBA, CYBB, CYBC1, CYBRD1, CYC1, CYCS, CYLD, CYP1A1, CYP1A2, CYP24A1, CYP27A1, CYP27B1, CYP2C19, CYP2C9, CYP3A4, CYP51A1, DAAM1, DAB1, DAG1, DCD, DCLK1, DCN, DDIT3, DDOST, DEAF1, DECR1, DEFA1, DEFA1B, DEFA3, DEFA4, DEFA5, DEFA6, DEFB1, DEFB103A, DEFB103B, DEFB104A, DEFB104B, DEFB105A, DEFB105B, DEFB106A, DEFB106B, DEFB107A, DEFB107B, DEFB108B, DEFB109B, DEFB110, DEFB112, DEFB113, DEFB114, DEFB115, DEFB116, DEFB118, DEFB119, DEFB121, DEFB123, DEFB124, DEFB125, DEFB126, DEFB127, DEFB128, DEFB129, DEFB130A, DEFB130B, DEFB131A, DEFB131B, DEFB132, DEFB134, DEFB135, DEFB136, DEFB4A, DEFB4B, DHFR, DHODH, DHPS, DHRS11, DHX15, DHX9, DLX3, DMBT1, DMRT1, DNAH8, DNAJA3, DNAJB1, DNAJB2, DNAJB5, DNAJB6, DNASE1, DNMT1, DPAGT1, DPEP1, DPP4, DRAM2, DROSHA, DSC1, DSPP, DTYMK, DUOX1, DUOX2, DUSP1, DUSP19, DUSP2, DUT, DYNLL1, E2F1, EBI3, EEF1A1, EGF, EGFR, EGLN1, EGLN2, EGLN3, EIF2AK2, EIF2AK3, EIF2S1, EIF4EBP1, EIF5A, ELANE, ELF4, ELN, ENDOG, ENGASE, EP300, EPAS1, EPG5, EPHA3, EPO, EPOR, EPPIN, EPPIN-WFDC6, EPRS1, EPX, ERBB2, ERBIN, ERN1, ESM1, ESR1, EXTL3, F10, F2, F2R, F2RL1, F3, F5, F8, FADD, FAF1, FAM3A, FAS, FASLG, FASN, FAU, FCER2, FCGR1A, FCGR2A, FCGR3B, FCGRT, FCN2, FCN3, FCRL6, FDFT1, FECH, FFAR2, FGA, FGB, FGF1, FGF2, FGF7, FGFR1, FGFR2, FHIP2B, FKBP1A, FLG, FLG2, FLVCR1, FMO2, FMOD, FN1, FOS, FOSB, FOSL1, FOXE1, FOXK1, FOXP2, FOXP3, FPGS, FPR1, FPR2, FPR3, FTH1, FTL, FTMT, FTSJ1, FURIN, FUS, FZD4, G6PD, GALE, GALNS, GALP, GAPDH, GAST, GATA2, GATA3, GATA4, GATA6, GBA1, GBP1, GBP2, GBP7, GC, GCAT, GCGR, GCH1, GDF15, GDF2, GDI1, GDNF, GFER, GFM1, GGT1, GHRL, GHSR, GJB2, GLA, GLRA2, GLS, GLUD2, GLUL, GNAI1, GNB1, GNG2, GNLY, GPER1, GPI, GPLD1, GPR15LG, GPR160, GPT, GRN, GRP, GRPEL1, GSDMD, GSN, GSR, GSTP1, GUK1, GUSB, GZMA, GZMB, GZMK, H1-2, H2AJ, H2BC10, H2BC11, H2BC12, H2BC12L, H2BC21, H2BC4, H2BC6, H2BC7, H2BC8, H4C16, HACL2, HAMP, HAS1, HAS2, HAVCR2, HBB, HBEGF, HCK, HDAC1, HDAC4, HDAC6, HDAC9, HDC, HELLS, HEPH, HERC3, HERC4, HES1, HFE, HGF, HIF1A, HJV, HLA-A, HLA-B, HLA-C, HLA-DQB1, HLA-DRA, HLA-DRB1, HLA-DRB3, HLA-DRB4, HLA-DRB5, HLA-E, HLA-G, HLF, HMGB1, HMGB2, HMGCR, HMGN2, HMOX1, HNF4A, HP, HPR, HRG, HRH1, HRH2, HRH3, HSP90AA1, HSP90B1, HSPA14, HSPA1B, HSPA4, HSPA5, HSPA8, HSPB1, HSPB2, HSPD1, HSPE1, HTN1, HTN3, HTT, IAPP, IARS1, ICAM1, ID1, IDO1, IFI44L, IFIH1, IFNA1, IFNA2, IFNAR1, IFNB1, IFNG, IFNGR1, IFNK, IFNL1, IFNL4, IGF1, IGF1R, IGFBP1, IGFBP5, IKBKB, IKBKG, IL10, IL10RA, IL10RB, IL11, IL12A, IL13, IL13RA1, IL15, IL15RA, IL16, IL17A, IL17B, IL17C, IL17D, IL17F, IL17RA, IL17RC, IL17RE, IL18, IL18R1, IL19, IL1A, IL1B, IL1R1, IL1R2, IL1RAP, IL1RAPL2, IL1RN, IL2, IL20, IL21, IL22, IL22RA2, IL23A, IL23R, IL25, IL26, IL27, IL2RA, IL2RB, IL2RG, IL3, IL31, IL32, IL33, IL36A, IL36B, IL36G, IL36R, IL36RN, IL37, IL38, IL4, IL5, IL6, IL6R, IL7, IL9, ILRUN, IMMT, INHA, INHBB, INPP5D, INS, INSR, INTS4, INTS8, IRAK1, IRAK3, IRAK4, IREB2, IRF1, IRF3, IRF5, IRF9, IRGM, ISCA2, ISG15, ISG20, IST1, ITGA2B, ITGA3, ITGAE, ITGAL, ITGAM, ITGAV, ITGB1, ITGB2, ITGB3, ITIH4, ITLN1, IVL, JAG1, JAGN1, JAK1, JAK2, JCHAIN, JUN, KCNA3, KCNH2, KCNMA1, KEAP1, KIR3DL2, KITLG, KLF10, KLHL26, KLK3, KLK5, KLK6, KLK7, KLK8, KLRK1, KNG1, KPNB1, KRIT1, KRT1, KRT10, KRT14, KRT16, KRT3, KRT6A, LACC1, LACRT, LACTB, LALBA, LAMA1, LAMA4, LAMA5, LAMP2, LANCL1, LAP3, LBP, LBR, LCE3A, LCE3B, LCE3C, LCN1, LCN2, LDHB, LEAP2, LEP, LGALS1, LGALS3, LGALS9, LIF, LIFR, LILRA1, LILRA2, LILRB3, LIPE, LMAN1, LONP1, LORICRIN, LPL, LPO, LRMDA, LRP1, LRP6, LRRC19, LRSAM1, LSS, LTA, LTB4R, LTF, LY75, LY96, LYG2, LYN, LYPD3, LYZ, LYZL6, MALT1, MAN2B1, MAOA, MAOB, MAP1LC3A, MAP2K1, MAP2K2, MAP2K4, MAP3K2, MAP3K3, MAP3K5, MAP3K7, MAPK1, MAPK10, MAPK14, MAPK3, MAPK8, MARCO, MARS1, MASP1, MASP2, MAT1A, MAVS, MB, MBD2, MBD3, MBD4, MBL2, MBP, MC4R, MCL1, MCTP2, MDH2, MDK, MECOM, MECP2, MECR, MED1, MEFV, METTL9, MFGE8, MFN2, MID1, MIF, MINDY3, MITD1, MLF1, MLF2, MLN, MLNR, MLXIPL, MME, MMP1, MMP13, MMP14, MMP15, MMP2, MMP3, MMP7, MMP8, MMP9, MMRN1, MPEG1, MPI, MPO, MPP2, MR1, MRC1, MRGPRX2, MRPL42, MRTO4, MSC, MSLN, MSMB, MSR1, MSRA, MSRB3, MST1, MT-CYB, MT1E, MTF1, MTIF2, MTOR, MTR, MTRR, MUC1, MUC12, MUC16, MUC2, MUC3A, MUC4, MUC5AC, MUC5B, MUC7, MVK, MX1, MXI1, MYB, MYBL1, MYBL2, MYC, MYD88, MYO9B, MYOM2, NAAA, NADK, NAGLU, NAMPT, NAP1L1, NAPA, NAPSA, NBN, NCF1, NCF2, NCF4, NCOA3, NCOR2, NEO1, NEU1, NF2, NFATC1, NFE2L2, NFKB1, NFKBIA, NFKBIZ, NGF, NLRC4, NLRP1, NLRP12, NLRP3, NLRP6, NMNAT1, NOD1, NOD2, NOG, NOS1, NOS2, NOS3, NOTCH1, NOX1, NOX3, NOX4, NPC1, NPC2, NPLOC4, NPPB, NPTX1, NPY, NPY4R, NQO1, NR1H2, NR1H3, NR1H4, NR3C2, NR4A1, NRP2, NSFL1C, NT5E, NTRK1, NTS, NUCB2, NUCLEOLIN, NUP88, NUP98, OAS2, OASL, OCLN, ODC1, OLR1, OMD, OMP, OPA1, OPN1SW, OPRD1, OPRPN, OR2B3, OR5H2, OSM, OTC, P2RX7, P2RY11, P2RY6, P4HB, P4HTM, PADI4, PAICS, PAK1, PARD3, PARP1, PCNA, PCSK2, PCSK5, PCSK6, PCSK7, PCSK9, PDCD1, PDCD1LG2, PDF, PDGFA, PDGFB, PDHA1, PDIA3, PDPN, PDZD11, PEBP1, PECAM1, PELI1, PELI3, PF4, PF4V1, PFKFB3, PFN1, PGC, PGLYRP1, PGLYRP2, PGLYRP3, PGLYRP4, PGPEP1, PI3, PIAS1, PIAS4, PIBF1, PIGR, PIK3C2A, PIK3C3, PIK3CA, PIK3CG, PINK1, PIP, PITPNC1, PITX1, PKD1, PLA2G10, PLA2G1B, PLA2G2A, PLA2G4A, PLA2G6, PLAU, PLAUR, PLCB2, PLCB3, PLCD1, PLCG1, PLD1, PLD2, PLEK, PLG, PLIN1, PLOD1, PLTP, PNLIP, POMC, PON1, POR, POU5F1, PPARA, PPARG, PPARGC1A, PPBP, PPIG, PPP2R3C, PPP3CA, PRAP1, PRDM16, PRDX4, PRDX5, PRELP, PRF1, PRG2, PRKAA1, PRKACG, PRKCA, PRKCD, PRKCQ, PRKD1, PRKN, PRL, PRNP, PROC, PROCR, PRR4, PRSS1, PRSS2, PRSS3, PRSS57, PRTN3, PSG1, PSMA1, PSMA2, PSMA3, PSMA4, PSMA5, PSMA6, PSMA7, PSMB1, PSMB2, PSMB3, PSMB4, PSMB5, PSMB6, PSMB7, PSMC1, PSMC3, PSMC4, PSMC6, PSMD1, PSMD11, PSMD13, PSMD14, PSMD2, PSMD4, PSMD6, PSMD7, PSMD8, PTAFR, PTGER2, PTGER4, PTGS1, PTGS2, PTK2B, PTMA, PTPA, PTPN1, PTPN11, PTPN22, PTPN3, PTPN6, PTPN9, PTX3, PXN, PYCARD, PYM1, RAB13, RAB1A, RAB27A, RAB5A, RAB7A, RAC1, RAC2, RAD23A, RAD23B, RAP1A, RARRES2, RB1, RBP2, RBP3, REG1A, REG1B, REG3A, REG3G, REL, RELA, RELB, RETN, REXO2, RGMA, RGMB, RHOA, RHOD, RIGI, RIPK1, RIPK2, RNASE1, RNASE2, RNASE3, RNASE4, RNASE6, RNASE7, RNASE8, RNASE9, RNASEL, RNF115, RNF145, RNF168, RNF186, RNF213, RNF31, RNF4, RNH1, ROBO4, ROMO1, RPL22, RPL23, RPL29, RPL3, RPL30, RPL39, RPN2, RPS12, RPS19, RPS3, RPS6KB1, RSAD2, RSF1, RUBCN, RUNX1, RXRA, S100A1, S100A11, S100A12, S100A14, S100A4, S100A7, S100A7A, S100A8, S100A9, S100B, SAA1, SAA2, SAA4, SCARB1, SCD, SCG5, SCGB1D1, SCGB1D2, SCGB2A1, SCN1B, SCP2, SEC61A1, SECISBP2, SECTM1, SELE, SELL, SELP, SELPLG, SEMA3A, SEMG1, SEMG2, SEPTIN14, SERPINA1, SERPINA12, SERPINA2, SERPINA3, SERPINA5, SERPINB1, SERPINB7, SERPINC1, SERPIND1, SERPINE1, SERPINF2, SERPING1, SERPINH1, SETBP1, SFTPA1, SFTPA2, SFTPB, SFTPC, SFTPD, SGMS1, SH3KBP1, SH3RF1, SI, SIK2, SIRT1, SIRT3, SKAP2, SKP1, SLC11A1, SLC11A2, SLC12A1, SLC15A1, SLC17A5, SLC22A1, SLC22A2, SLC22A4, SLC26A4, SLC28A1, SLC2A5, SLC30A1, SLC30A2, SLC31A1, SLC40A1, SLC46A1, SLC47A1, SLC47A2, SLC7A11, SLC9A1, SLC9A2, SLC9A3, SLC9A4, SLC9A5, SLIT2, SLPI, SLURP1, SMAD1, SMAD4, SMAD6, SMAD7, SMARCA4, SMPD1, SMPX, SNAI1, SNCA, SOAT1, SOCS3, SOD1, SOD2, SOD3, SOX2, SP1, SP100, SP140, SP3, SPAG11A, SPAG11B, SPARC, SPAST, SPHK1, SPHK2, SPI1, SPINK5, SPINK9, SPINT2, SPINT3, SPP1, SPRR2A, SPRR2F, SPRY1, SPSB2, SQLE, SQSTM1, SRC, SRD5A1, SRF, SRGN, SRM, SST, ST14, ST6GAL1, STAT1, STAT2, STAT3, STAT4, STAT5A, STAT6, STATH, STING1, STK3, STK4, STMN1, STS, STX7, STX8, SUMO1, SUSD2, SYK, TAB1, TAB2, TAC1, TAGLN, TAS2R38, TAS2R43, TAT, TAX1BP1, TBK1, TCF7L2, TCN1, TDO2, TDRP, TERT, TF, TFDP1, TFF1, TFF3, TFPI, TFPI2, TFR2, TFRC, TGFA, TGFB1, TGIF1, TGM1, THBD, THBS1, THBS4, THSD4, TICAM1, TIMP1, TJP1, TKT, TLE3, TLR1, TLR10, TLR2, TLR3, TLR4, TLR5, TLR6, TLR7, TLR8, TLR9, TMEM37, TMEM79, TMEM97, TMPRSS11A, TMPRSS15, TMPRSS6, TMSB4X, TNC, TNF, TNFAIP3, TNFRSF13B, TNFRSF14, TNFRSF18, TNFRSF1A, TNFRSF1B, TNFSF10, TNFSF11, TNFSF13B, TNFSF15, TOLLIP, TOM1, TOP1, TOP2A, TOP2B, TOR2A, TP53, TP53BP1, TP63, TPCN1, TPK1, TPM3, TPM4, TPSAB1, TRA, TRADD, TRAF1, TRAF2, TRAF3, TRAF6, TRAFD1, TRAP1, TRAPPC3, TRD, TRDMT1, TREM1, TREX1, TRG, TRH, TRIM14, TRIM21, TRIM27, TRIM5, TRIM50, TRIM56, TRIM8, TRPM2, TRPV1, TRPV2, TSLP, TSPO, TTC36, TTF2, TUBA1B, TUSC1, TWSG1, TXN, TXNL1, TYK2, TYMP, TYMS, TYR, UACA, UBA7, UBC, UBD, UBE2D1, UBE2D2, UBE2D3, UBE2N, UBE2V1, UBXN1, UBXN6, UCHL5, UCN, UCN2, UEVLD, UFD1, UGCG, UGT1A9, ULK1, ULK3, UMOD, UNC13D, UNC93B1, USF1, USF2, USP18, USP8, UTS2, VAMP8, VAV1, VCAM1, VCAN, VCL, VCP, VDAC1, VDR, VEGFA, VGF, VHL, VIL1, VIP, VPS11, VPS28, VSTM1, VTI1B, VTN, VWF, WARS1, WFDC10A, WFDC10B, WFDC11, WFDC12, WFDC13, WFDC3, WFDC5, WFDC6, WFDC8, WFDC9, XCL1, XDH, XIAP, XK, XPO1, XRN1, YARS1, YBX1, YOD1, YWHAB, YWHAE, YWHAG, YWHAH, YWHAQ, YWHAZ, ZAP70, ZBP1, ZDHHC5, ZFP36, ZFPM1, ZFPM2, ZG16B, ZNF365

Column: jci-135-190736-s186.xlsx-Sheet1-APD3_-Antimicrobial_Peptide_database_Homo_sapiens
Genes (110): ADCYAP1, ADM, ANG, APLN, APP, B2M, C3, CALCA, CAMP, CCL1, CCL11, CCL13, CCL17, CCL18, CCL19, CCL20, CCL21, CCL22, CCL24, CCL25, CCL26, CCL27, CCL28, CCL8, CHGA, CRH, CSN2, CXCL1, CXCL10, CXCL11, CXCL12, CXCL13, CXCL14, CXCL2, CXCL3, CXCL6, CXCL9, DCD, DEFA1, DEFA3, DEFA4, DEFA5, DEFA6, DEFB1, DEFB103A, DEFB105A, DEFB110, DEFB114, DEFB118, DEFB119, DEFB126, DEFB127, DEFB128, DEFB130A, DEFB4A, ELANE, F2, FAM3A, FLG2, GALP, GAPDH, GNLY, H2AC11, HAMP, HMGN2, HRNR, HSD11B1L, HTN1, HTN3, IAPP, IGFBP5, IL26, KRT6A, LEAP2, MUC7, MYO1H, NPPB, NPW, NPY, NTS, PDYN, PF4, PI3, PLA2G2A, POMC, PPBP, PYY, RARRES2, RETN, RNASE1, RNASE2, RNASE3, RNASE6, RNASE7, RNASE8, S100A12, S100A7, S100A7A, SAA1, SAA2, SEMG1, SNCA, SPAG11A, SPAG11B, SPINK9, TAC1, TOR2A, TSLP, VIP, XCL1

Column: jci-135-190736-s187.xlsx-Datasets-GSE280021_T-lep_vs_L-lep_padj_0_05_log2FC_0_5
Genes (1722): AACS, ABCA3, ABCB11, ABHD17C, ABLIM2, ABTB2, ACAP1, ACE2, ACER1, ACER2, ACHE, ACKR2, ACOT7, ACOX2, ACP6, ACSBG1, ACSL6, ACSM1, ACSM3, ACTL10, ACTR1B, ADAM11, ADAM15, ADAM19, ADAMTS4, ADARB1, ADCY2, ADCY5, ADD2, ADGRB1, ADGRG1, ADGRL1, ADGRV1, ADIRF, ADM5, ADRA1A, ADRA2A, ADRA2C, AFAP1L2, AFDN, AGAP2, AGER, AGFG2, AGR2, AHNAK2, AHRR, AIRE, AJUBA, AK4, AK8, AKR1B15, AKR1C2, ALDH3B2, ALDOC, ALOX12, ALOX12B, ALOX15, ALOX5AP, ALOXE3, ALS2CL, AMER1, AMIGO1, AMOTL2, ANK1, ANK3, ANKK1, ANKLE1, ANKRD2, ANKRD22, ANKRD33B, ANKRD35, ANKRD55, ANO1, ANO7, ANO8, ANO9, ANXA3, ANXA8, ANXA8L1, AOC1, AOC2, AP1M2, APBA2, APBB1, APOL1, APOL3, ARFGEF3, ARHGAP23, ARHGAP32, ARHGAP39, ARHGAP40, ARHGEF16, ARHGEF28, ARHGEF37, ARHGEF39, ARHGEF4, ARHGEF5, ARL14, ARL4D, ARL9, ARMC12, ARSI, ART3, ART4, ART5, ARVCF, ASB6, ASCL2, ASCL4, ASF1B, ASIC2, ASPA, ASPG, ASPHD2, ASPRV1, ASS1, ASXL3, ATG9B, ATOH8, ATP10B, ATP13A4, ATP1A2, ATP2A3, ATP2B2, ATP2B4, ATP2C2, ATP8B2, ATRNL1, ATXN7L2, AURKB, AXIN2, B3GALT2, B3GAT3, B3GNT3, B3GNT4, B4GALNT3, BACH2, BAG3, BAIAP2L1, BAIAP3, BATF2, BATF3, BCL11B, BCL2L14, BCL7A, BCL9L, BCO1, BCR, BDH1, BEND5, BEX2, BFSP1, BICDL1, BICDL2, BIRC3, BIRC5, BMP2, BMP3, BMP4, BMP7, BNC1, BOK, BOLA1, BPI, BSPRY, C10orf105, C10orf90, C10orf95, C11orf96, C12orf57, C16orf54, C17orf100, C17orf67, C19orf33, C1QL2, C1QTNF7, C1RL, C1orf115, C1orf116, C1orf167, C1orf210, C1orf226, C1orf56, C22orf23, C2CD4B, C2CD4D, C2orf15, C3orf52, C6orf132, C6orf15, C8G, CA13, CA9, CACNA1E, CACNA1H, CACNA1I, CACNA2D2, CACNB1, CADM3, CADM4, CALML5, CAMK2A, CAMK4, CAMP, CAMSAP3, CAND2, CAPN14, CAPNS2, CARD10, CARD11, CARD14, CARMIL2, CARMIL3, CASKIN2, CASS4, CASTOR1, CASZ1, CAVIN3, CBARP, CBFA2T3, CBLC, CBLN3, CBR3, CBX2, CBX6, CBX7, CCDC102A, CCDC120, CCDC28B, CCDC85B, CCDC85C, CCDC88B, CCL1, CCL13, CCL17, CCL19, CCL21, CCL22, CCNA1, CCNB1, CCNB2, CCND1, CCNF, CCNJL, CCNO, CCR10, CCR2, CCR4, CCR6, CCR7, CCR8, CD1A, CD1B, CD1C, CD1E, CD2, CD207, CD247, CD3D, CD40LG, CD5, CD6, CD96, CDC20, CDC42BPG, CDC42EP1, CDC42EP4, CDC45, CDCA2, CDCA3, CDCA4, CDCA5, CDCA7, CDCA8, CDCP1, CDH3, CDHR1, CDHR2, CDK20, CDK5R1, CDKL1, CDKN2D, CDSN, CDT1, CDX1, CEACAM19, CECR2, CELSR1, CELSR2, CENPA, CENPM, CEP170B, CEP72, CERS4, CES4A, CFAP73, CGN, CGNL1, CH25H, CHAF1B, CHI3L1, CHI3L2, CHMP7, CHST2, CHST6, CIB2, CIB3, CILP, CISH, CITED4, CKLF, CKS1B, CLCF1, CLCN2, CLDN3, CLDN4, CLDN5, CLEC10A, CLEC1A, CLEC4C, CLEC4F, CLEC6A, CLIC3, CLIC5, CLNK, CLSTN1, CLSTN3, CLU, CLVS1, CMTM2, CMTM5, CNFN, CNKSR3, CNN2, CNNM1, CNOT12, CNR2, CNTFR, CNTN2, CNTNAP1, CNTNAP4, COBL, COL17A1, COL22A1, COL23A1, COL26A1, COL27A1, COL28A1, COL4A5, COL4A6, COL7A1, CORO1A, COX4I2, COXFA4L3, CP, CPA4, CPNE7, CRACR2A, CRB2, CRB3, CRIP1, CRIP2, CRLF1, CRNN, CRYBG2, CSF2, CSPG4, CSRNP1, CSRP2, CTNNBIP1, CTPS1, CTSV, CTTN, CUX2, CX3CL1, CXCR1, CXCR3, CXCR5, CXCR6, CYB561, CYB561D1, CYB5R2, CYFIP2, CYP24A1, CYP26B1, CYP27B1, CYP27C1, CYP2C18, CYP2E1, CYP2J2, CYP2S1, CYP2W1, CYP4A22, CYP4F12, CYP4F22, CYP4F3, CYP4X1, CYSLTR2, CYSRT1, DAPK2, DCHS2, DCST1, DDR1, DDX25, DEAF1, DEFB1, DEGS2, DENND6B, DGAT2, DGCR2, DGKA, DGKG, DHCR24, DHCR7, DHRS11, DISP3, DKK3, DLG3, DLX1, DLX3, DLX5, DMC1, DMRTA1, DMTN, DMWD, DNAH17, DNAH9, DNAJC22, DNAJC6, DNALI1, DNASE1L2, DNASE1L3, DOC2B, DOCK9, DOK4, DPF1, DPF3, DPP6, DRC2, DRC3, DRC5, DRGX, DSCAML1, DSG4, DSP, DTX4, DUOX1, DUOX2, DUOXA1, DUSP14, DUSP5, DUSP7, DYNLL1, E2F1, E2F2, EBF4, ECSCR, EEF1A2, EEF2K, EFCC1, EFNA1, EFNA3, EFNA4, EFNB1, EFNB2, EFS, EGF, EGLN3, EGR1, EHD1, ELAVL4, ELF3, ELF5, ELMO3, ELOVL3, EMG1, EMID1, EMILIN3, EML3, EMP2, ENDOU, ENHO, ENO3, ENPP1, ENTHD1, ENTPD2, EPGN, EPHA1, EPHA10, EPHA2, EPHA4, EPHB1, EPHB3, EPHB4, EPHB6, EPHX2, EPHX3, EPN2, EPN3, EPOP, EPPK1, EPS8L1, EPS8L2, ERBB2, ERBB3, ERCC5, ERICH3, ERICH6, ERP27, ESPL1, ESRP2, ESYT3, ETNK2, ETV7, EVA1C, EVC2, EVPL, EXOC3L1, EXOC3L4, F10, F12, F2RL1, FA2H, FAAH, FAAH2, FABP7, FADS6, FAIM2, FAM107A, FAM110A, FAM110C, FAM117A, FAM124A, FAM135B, FAM151A, FAM153A, FAM167A, FAM169A, FAM184B, FAM222A, FAM24B, FAM3B, FAM43A, FAM50B, FAM53A, FANCE, FANK1, FASN, FAU, FBL, FBXL16, FBXL8, FBXO2, FBXO27, FBXW9, FCER1A, FCGBP, FCHO1, FDCSP, FERMT1, FGD5, FGFBP1, FGFBP2, FGFR1, FGFR2, FGFR4, FHDC1, FIGNL2, FJX1, FLNB, FLRT1, FLT3, FLT3LG, FLT4, FMC1, FOLH1, FOXB1, FOXD3, FOXF1, FOXL1, FOXN1, FOXO3B, FOXQ1, FRMD7, FRMD8, FRMPD2, FSCN1, FSD1, FSTL4, FUT1, FUT2, FUT3, FUT7, FXYD2, FXYD3, FXYD7, G0S2, GABRA4, GABRQ, GADD45G, GALNT18, GALNT4, GALNT8, GALR1, GAREM2, GATA3, GBP1, GBP6, GCAT, GCOM1, GDF7, GDPD3, GDPD5, GEMIN4, GFAP, GFRA3, GGT6, GGT7, GHRL, GINS2, GJB2, GJB3, GJB5, GJB6, GJD3, GLB1L2, GLB1L3, GLS2, GMEB2, GNA14, GNAL, GNAO1, GNAZ, GNLY, GOLGA7B, GP1BA, GPC1, GPC5, GPER1, GPR132, GPR141, GPR157, GPR31, GPR37, GPR39, GPR55, GPR68, GPRASP1, GPRC5C, GPRIN1, GPRIN2, GPSM1, GPT, GPT2, GRAP, GRAP2, GRB7, GRHL1, GRHL2, GRHL3, GRID2IP, GRIN1, GRIP2, GRM2, GSN, GSTM3, GSTO2, GTF2IRD2B, GTSE1, GZMM, HAPLN3, HAS3, HBEGF, HBZ, HCAR1, HCAR2, HCAR3, HECW2, HEPHL1, HES5, HIP1R, HJURP, HKDC1, HLA-DOB, HLA-DQB2, HLF, HMCN2, HMGA1, HMSD, HOMER2, HOOK2, HOXC13, HPCAL4, HR, HRAS, HS3ST1, HS3ST3B1, HS3ST6, HSD11B1, HSD11B1L, HSD17B1, HSPA1B, HSPB3, HSPB7, HSPB8, HYAL1, HYAL4, ICAM3, IDO1, IDO2, IER2, IFFO2, IFITM1, IFNLR1, IGF2BP2, IGFL1, IGSF11, IGSF21, IGSF22, IGSF3, IGSF8, IGSF9, IGSF9B, IKBKE, IL12B, IL12RB2, IL13, IL15RA, IL17B, IL17D, IL17RC, IL17RE, IL17REL, IL18R1, IL18RAP, IL21R, IL22RA1, IL22RA2, IL23A, IL23R, IL26, IL27, IL27RA, IL2RA, IL31RA, IL32, IL34, IL36G, IL36RN, IL3RA, IL40, IL7R, IL9R, IMPA2, INA, INO80C, INPP5J, IP6K3, IPPK, IRF1, IRF6, IRX4, ITGB4, ITGB6, ITGB7, ITIH1, ITIH3, ITIH5, ITPR1, ITPR3, JAG1, JAG2, JAK3, JUP, KANK1, KANK3, KAZALD1, KCNA3, KCNA5, KCNH3, KCNIP3, KCNJ12, KCNJ14, KCNK1, KCNK10, KCNK7, KCNN1, KCNN4, KCNQ3, KCNS1, KCNS3, KCTD1, KCTD11, KDF1, KDM8, KIAA1671, KIF18B, KIF1A, KIF2C, KIF4A, KIF5C, KIFC1, KLC2, KLF4, KLHDC9, KLHL25, KLHL35, KLK10, KLK11, KLK13, KLK14, KLK6, KLRB1, KLRG2, KRABD3, KREMEN1, KREMEN2, KRT1, KRT10, KRT14, KRT25, KRT27, KRT32, KRT5, KRT6B, KRT7, KRT71, KRT72, KRT73, KRT74, KRT79, KRT8, KRT9, KRTCAP3, KSR1, KY, LAD1, LAGE3, LAMA3, LAMB3, LAMC2, LAMC3, LAMP3, LARGE2, LBH, LCE1A, LCE2C, LCE3A, LCE3D, LCE5A, LCK, LCNL1, LDLRAP1, LDOC1, LEF1, LGALS2, LGALS7B, LGI1, LGI4, LGR5, LILRA4, LIMD2, LIMK2, LINGO4, LIPH, LLGL1, LLGL2, LMO1, LMO7, LMTK2, LMTK3, LPAR3, LRFN1, LRFN3, LRIG1, LRP1B, LRRC14, LRRC20, LRRC56, LRRC61, LRRC7, LRRC8A, LRRC8E, LSM7, LSR, LTA, LTB, LTB4R2, LTBP4, LY6D, LY6G6C, LYPD1, LYPD2, LYPD3, LYPD5, LYPD6B, LYSMD4, LYVE1, LYZ, LZTS1, MAGEE1, MAL, MAOB, MAP1LC3A, MAP3K6, MAP3K9, MAP4K1, MAP4K2, MAP7D2, MAPK11, MAPK13, MAPK8IP2, MAPKBP1, MARCKSL1, MARVELD2, MAS1, MAST4, MAT1A, MATN2, MATN4, MB, MCAT, MCF2L2, MCHR1, MCM2, MCM7, MED12L, MEGF11, MEN1, MFGE8, MGAM2, MGAT3, MGAT5B, MICAL2, MICAL3, MICALL1, MICALL2, MID2, MKI67, MKRN2OS, MMACHC, MMP12, MMP25, MMP28, MMP7, MOB3B, MOCOS, MORN1, MORN3, MPP2, MPP7, MPRIP, MRPL12, MRPL14, MRPL23, MSC, MST1R, MT1G, MT1H, MT1M, MT4, MTTP, MUC1, MUC16, MUSK, MYB, MYBL2, MYBPC1, MYC, MYCL, MYEOV, MYH14, MYH7, MYO18A, MYO3B, MYOM3, MYOT, MYRF, MZT2A, MZT2B, N4BP3, NAALADL1, NAGS, NBL1, NCAM1, NCCRP1, NCDN, NCR3, NCS1, NDE1, NDP, NDRG1, NDRG2, NDUFA11, NECTIN1, NECTIN4, NEFL, NEK2, NELL2, NEO1, NET1, NEURL1, NFE2, NFKB2, NFKBIE, NGEF, NIPAL4, NIPSNAP1, NKD1, NKX3-1, NLRC3, NLRC5, NLRP10, NLRX1, NME9, NMNAT3, NMU, NOP16, NOP53, NOS1AP, NPAS1, NPAS2, NPFFR1, NPR2, NPTX1, NR2C2AP, NR2F6, NR3C2, NRARP, NRG2, NRN1, NRTN, NRXN1, NRXN3, NT5DC3, NT5DC4, NTHL1, NTN1, NUDT16L1, NUDT8, NXN, NXPH3, OBSCN, OCIAD2, OCLN, OIP5, OLFM1, OLFM2, OOEP, OR2A7, OR2I1, ORM1, ORM2, OSBPL6, OSM, OTUB2, OTUD7A, OTX1, OVGP1, OVOL1, P2RY12, P2RY14, P2RY6, P3H2, PACSIN1, PAFAH1B3, PAGR1, PAK4, PAK6, PALD1, PARD3, PARD6B, PARD6G, PASK, PATJ, PAX1, PBX4, PBXIP1, PCBP4, PCDH1, PCDH10, PCLO, PCNX2, PCSK1N, PCSK2, PDCD1LG2, PDE11A, PDF, PDLIM2, PDLIM4, PDZD4, PDZD7, PDZK1IP1, PELP1, PEX39, PEX6, PFKP, PGAP2, PGLYRP3, PGLYRP4, PHF24, PHKG1, PHLDA2, PHLDA3, PHLDB3, PHLPP1, PI15, PIAS3, PIGR, PIK3C2B, PIMREG, PITPNM3, PITX1, PIWIL1, PKHD1, PKLR, PKMYT1, PKNOX2, PKP1, PKP2, PKP3, PLA2G2F, PLA2G3, PLA2G4E, PLAC8, PLCD1, PLCD3, PLCG1, PLCH1, PLCH2, PLCXD1, PLD5, PLEK2, PLEKHA7, PLEKHB1, PLEKHF1, PLEKHG3, PLEKHG4B, PLEKHG5, PLEKHG6, PLEKHH1, PLEKHH3, PLEKHN1, PLEKHS1, PLIN5, PLK1, PLLP, PLP1, PLXNB3, PML, PMM1, PNMA3, PODXL2, POLA2, POLE, POMK, POPDC2, POU3F1, POU5F1B, POU6F1, PPA1, PPFIA3, PPL, PPM1J, PPP1R13B, PPP1R13L, PPP1R14C, PPP1R1A, PPP1R35, PPP1R3F, PPP2R2C, PPP4R4, PPT2, PPY, PRAME, PRDM11, PRDM16, PRDM8, PRDX2, PRIMA1, PRKAR2B, PRKCZ, PRKD2, PROC, PROCR, PRODH, PROK2, PROM2, PROSER2, PRPF40B, PRR7, PRR9, PRRG2, PRRT3, PRSS22, PRSS3, PRSS8, PSAT1, PSD2, PSD4, PSMB8, PSMB9, PSME2, PSMG3, PSORS1C1, PTGDS, PTGES, PTGS1, PTK6, PTPN13, PTPN3, PTPRF, PTPRK, PTPRT, PTPRZ1, PTTG1, PUSL1, PXYLP1, PYCR3, PYGO2, QPCT, RAB11FIP4, RAB11FIP5, RAB19, RAB24, RAB25, RAB33A, RAB3D, RAB40C, RAET1L, RAI1, RALGPS1, RAMP1, RAMP3, RANGAP1, RAP1GAP, RAPGEFL1, RARG, RASAL1, RASAL3, RASGRF1, RASGRP2, RASSF10, RASSF7, RAX, RBP5, RDH12, RDH13, RDH16, REEP2, REM2, RERG, RERGL, RET, RFLNB, RFTN1, RGN, RGS14, RGS16, RGS6, RGS9, RHBDL2, RHOD, RHOF, RHOH, RHOV, RHPN1, RIC3, RIMBP3, RIMS2, RIMS3, RIN1, RINL, RIPK4, RIPOR2, RMI2, RND1, RND2, RNF222, RNF223, RNF225, RNF39, RNF43, ROBO1, ROBO2, ROBO3, RORB, RORC, RPIA, RPL13, RPL13A, RPL18, RPL18A, RPL21, RPL23A, RPL27, RPL28, RPL3, RPL31, RPL35A, RPL37A, RPL39L, RPL41, RPLP1, RPLP2, RPS14, RPS15, RPS16, RPS18, RPS19, RPS21, RPS27, RPS27A, RPS28, RPS29, RPS3, RPSA, RRAD, RRAS, RRAS2, RSPH14, RSPO1, RTKN, RTN1, RTN4RL1, RUFY4, RUNDC3A, RUNX3, RUSC1, RXRG, RYR1, S100A14, S100A16, S100A2, S100A4, S100B, S100P, S1PR1, S1PR4, SAC3D1, SACK1E, SACK1F, SACK1G, SACK1H, SAMD10, SAPCD2, SBF1, SBK1, SCARA3, SCARF1, SCG3, SCGB3A1, SCN3B, SCN5A, SCNN1A, SCNN1G, SCO2, SCRIB, SDCBP2, SDK2, SDR42E1, SDR9C7, SEC14L2, SEC14L4, SELE, SELENOM, SEMA3F, SEMA4B, SEMA4C, SEMA4D, SEMA4F, SEMA4G, SEMA6A, SERPINA5, SERPINA9, SERPINE3, SFN, SFXN1, SGCG, SGK2, SGPP2, SH2D3A, SH2D3C, SH2D5, SH3BP1, SH3BP4, SH3GLB2, SH3RF2, SHF, SHISA4, SIAH3, SIGLEC10, SIPA1L3, SIT1, SKI, SLAIN1, SLAMF1, SLC10A6, SLC16A13, SLC16A8, SLC1A2, SLC1A6, SLC22A23, SLC22A3, SLC23A1, SLC25A10, SLC25A22, SLC25A23, SLC27A3, SLC27A5, SLC28A3, SLC29A2, SLC2A1, SLC2A4RG, SLC2A6, SLC32A1, SLC34A1, SLC34A2, SLC34A3, SLC35F1, SLC35F2, SLC35F3, SLC39A2, SLC41A1, SLC44A3, SLC44A4, SLC51A, SLC52A3, SLC5A10, SLC5A2, SLC5A5, SLC60A1, SLC6A11, SLC6A14, SLC6A2, SLC6A20, SLC6A9, SLC9A5, SLCO2A1, SLCO5A1, SMAD1, SMAD7, SMAGP, SMARCD2, SMCO2, SMCO4, SMIM22, SMIM5, SMO, SMOC1, SMPD3, SNCG, SNPH, SNRPB, SNTA1, SNTG2, SNX20, SNX22, SNX33, SOCS1, SOCS2, SOD3, SORCS1, SORCS3, SOWAHA, SOWAHB, SOX10, SOX15, SOX30, SOX6, SOX8, SP5, SP6, SP8, SPACA4, SPAG5, SPAG8, SPEG, SPIB, SPINK2, SPINT1, SPINT2, SPN, SPNS2, SPNS3, SPOCK2, SPTBN2, SRCIN1, SRL, ST14, ST6GALNAC1, ST8SIA1, STAP2, STAR, STARD10, STOML1, STX1A, STX1B, STXBP6, SULT2B1, SUN2, SUSD3, SUSD5, SVEP1, SVIL, SYCE1L, SYDE2, SYNE2, SYNPO, SYT8, SYTL1, TACC2, TACR1, TACSTD2, TAP1, TAP2, TATDN2, TBC1D10C, TBX20, TBX21, TCAF2, TCEA3, TCF7, TEAD3, TEAD4, TEKT2, TESC, TESMIN, TESPA1, TFAP2C, TFAP2E, TFF3, TFPI2, TFR2, TGM1, TGM5, THBD, THEM5, THEMIS, TIFAB, TIGD3, TINCR, TIPE3, TJP2, TJP3, TK1, TKTL1, TLCD1, TLE1, TM7SF2, TMCC2, TMEM116, TMEM121, TMEM125, TMEM130, TMEM132A, TMEM132B, TMEM132C, TMEM139, TMEM14A, TMEM150C, TMEM158, TMEM160, TMEM163, TMEM171, TMEM178B, TMEM184A, TMEM185A, TMEM200A, TMEM200C, TMEM204, TMEM229B, TMEM238, TMEM25, TMEM266, TMEM38A, TMEM40, TMEM45B, TMEM54, TMEM61, TMEM63B, TMEM79, TMEM97, TMIGD2, TMPRSS13, TMPRSS3, TNF, TNFRSF10A, TNFRSF18, TNFRSF25, TNFRSF4, TNFRSF8, TNFSF14, TNK1, TNNI3, TNNT2, TNS4, TOMM7, TPD52L1, TPRN, TPX2, TRABD2A, TRAF1, TRAF2, TRAF3IP2, TRAF4, TRANK1, TREML2, TREX2, TRIM10, TRIM16, TRIM28, TRIM29, TRIM46, TRIM62, TRIM7, TRIM72, TRIP13, TROAP, TRPA1, TRPT1, TRPV3, TSEN54, TSKU, TSPAN11, TSPAN33, TSPAN9, TSPOAP1, TSSC4, TST, TTC12, TTC22, TTC39A, TTC39C, TTC9, TTLL6, TUBA4A, TUBB2B, TUFT1, TULP1, TUT1, TVP23A, TWIST2, TWNK, TYRO3, UBE2C, UCK2, UCN2, UCP3, UHRF1, ULK1, UNC119, UNC119B, UNC13A, UNC5A, USH1G, USHBP1, USP20, USP35, USP43, USP44, VAMP5, VANGL2, VEGFC, VIPR1, VPS51, VSIG1, VSIG10L, VSIG8, VSNL1, VSTM2L, VWA7, WASF3, WDR38, WDR4, WDR54, WDR59, WEE1, WFDC2, WIF1, WNT10A, WNT3A, WNT4, WNT7A, WNT7B, WNT9A, WSCD2, WWC1, XCR1, XDH, XKR4, XKR6, XYLT2, YDJC, ZAN, ZBTB7B, ZBTB7C, ZC3H12A, ZDHHC1, ZFPM1, ZG16B, ZNF287, ZNF296, ZNF365, ZNF366, ZNF385B, ZNF483, ZNF536, ZNF556, ZNF598, ZNF648, ZNF668, ZNF683, ZNF711, ZNF750, ZNF853, ZNF862, ZNHIT2, ZNRF1, ZNRF3, ZSWIM4, ZSWIM5
